Paper: PMC10025971 (part 14 of 16)
Source: Rummagene, which extracts columns of genes from supplementary tables. Genes are given as human symbols even where the study used another organism, and not in the table's order.

Column: mmc16.xlsx-PCPG-Var2
Caption: Table S15. DNA methylation changes of mRNA in the high CPI group across TCGA 33 cancer types, related to Figure 5
Genes (1392): AARD ABCA5 ABCA8 ABCB4 ABHD5 ABL2 ABTB1 ABTB3 ACADS ACCS ACE ACHE ACKR3 ACSS3 ACTA1 ACTG1 ACTN3 ACTR3C ACVR1C ACVRL1 ADAM12 ADAM32 ADAM7 ADAMTS12 ADAMTS15 ADAMTS2 ADAMTS3 ADCY1 ADCY2 ADCY8 ADGRD1 ADGRE3 ADGRF4 ADH4 ADPRH ADRB2 ADRB3 AGAP1 AGAP2 AGPAT4 AGTR1 AHNAK2 AIFM2 AIFM3 AIP AKAP12 AKAP19 AKR1D1 AKR7A2 AKR7A3 ALDOB ALDOC ALOX12 ALOX15B ALOX5 ALOXE3 AMBN AMER3 AMFR AMPD3 ANAPC15 ANGPT1 ANGPT2 ANGPTL1 ANGPTL2 ANKLE1 ANKMY1 ANKRD13B ANKRD53 ANKS1B ANO9 ANXA2 ANXA2R AOX1 AP3B1 APBB1IP APCDD1L APOA5 APOBEC3C AQP2 ARAP1 ARAP3 ARHGAP18 ARHGAP20 ARHGAP22 ARHGAP24 ARHGAP31 ARHGEF10L ARHGEF2 ARHGEF3 ARHGEF6 ARL16 ARL9 ARNT2 ARSD ARSJ ASIC2 ASIC4 ASTN2 ATG10 ATP11A ATP1A1 ATP5MC2 ATP6V0C ATP6V1G3 ATP9A AXIN1 B3GAT1 B3GAT2 B3GNT7 B3GNT9 BAIAP3 BCAM BCAN BCKDK BCL9L BDKRB2 BDNF BEAN1 BEGAIN BEND4 BEST1 BHMT2 BICDL2 BID BMAL2 BMP1 BMP7 BMP8A BORCS6 BPTF BRWD1 BSPRY BSX BTBD17 BTBD19 BTG4 BTN3A1 BUD13 C12orf42 C12orf71 C14orf93 C17orf67 C1QBP C1R C1orf54 C2CD4C C3orf52 C6orf141 C6orf47 C7orf33 C9orf50 CA12 CA14 CA5B CA9 CABP1 CACNA1D CACNA1G CACNA2D2 CACNG3 CACUL1 CADM1 CAMK1 CAMK2A CAMK2N1 CAMKK1 CAMKV CARD10 CARD18 CASTOR1 CATSPERE CATSPERZ CAVIN1 CAVIN3 CBARP CBLB CCDC102A CCDC175 CCDC177 CCDC183 CCDC60 CCDC62 CCDC81 CCDC85B CCDC86 CCKBR CCNA1 CCNO CCNP CCR10 CCR9 CD2BP2 CD40 CD47 CD79A CD80 CD82 CD83 CD8A CD9 CDC25B CDC42EP3 CDH13 CDH6 CDH7 CDH9 CDHR5 CDK2AP1 CDK4 CDK5R1 CDK6 CDYL CEMP1 CENPV CERS2 CFAP100 CFAP157 CFAP44 CFAP90 CFAP92 CFAP95 CHAD CHD5 CHID1 CHN2 CHODL CHRNB1 CHRNB4 CHST1 CHST3 CHST5 CHTOP CILP2 CIMIP2B CISH CITED4 CKB CKM CLDN11 CLDN15 CLDN22 CLDN6 CLDN9 CLK3 CLMP CLSTN1 CLTA CLU CMTM2 CMTM6 CMYA5 CNN3 CNNM4 CNOT10 CNTN2 CNTN4 CNTN6 CNTNAP1 COL11A1 COL11A2 COL19A1 COL23A1 COL2A1 COL3A1 COL9A1 COL9A3 COLEC11 COLEC12 COMTD1 CORIN COX6A2 CPEB1 CPED1 CPNE5 CPNE7 CPSF4L CPT1B CRABP1 CRABP2 CRACR2A CRACR2B CRBN CREB3L1 CREB5 CRELD1 CRHR1 CRHR2 CRIM1 CRIP1 CRIP3 CRLF1 CRLF3 CRYAB CRYBA2 CRYBA4 CRYBB1 CSDC2 CSF1 CSNK1E CSPG4 CSRNP1 CTDSP1 CTDSPL CTNNA2 CTPS1 CTRB1 CTRB2 CTSV CUTA CYB5A CYB5R2 CYB5R3 CYBA CYP19A1 CYP27A1 CYP3A43 CYP7B1 DAB1 DBX1 DCBLD2 DCC DCHS2 DCLK3 DCTN1 DDAH2 DDIT4L DDR1 DDX10 DENND2C DERL3 DEUP1 DGCR6 DGKI DGKZ DHCR24 DHRS11 DHX30 DIP2C DIPK1A DIPK1B DKK3 DKK4 DLEU7 DLG1 DMD DMGDH DMPK DNAH10 DNAH12 DNAJA4 DNAJB12 DNAJC4 DNAJC5 DNMT3A DOC2A DOCK3 DOK7 DPM2 DPP4 DRC1 DRC11 DRD2 DRD5 DSCAML1 DSE DSP DTNA DUSP1 DUSP28 ECE2 ECRG4 EDN2 EDN3 EFEMP2 EFNA1 EGR4 EID2 EIF3G EIF4EBP3 ELAVL2 ELMO1 ELN ELOVL3 EMCN ENDOD1 ENO3 ENPEP ENTPD2 ENTPD3 EPAS1 EPHA3 EPHA8 EPHX2 EPHX3 EPM2A EPSTI1 ERICH3 ERN1 ESR1 ESR2 ESRP2 ETS2 ETV7 EVA1B EXOG EXPH5 EXT2 EZR F13A1 FABP3 FABP5 FADS2 FAM110A FAM149A FAM171B FAM174B FAM221A FAM43B FAM78A FBN1 FBXO27 FBXO34 FBXO44 FCHSD1 FER FES FFAR3 FGF11 FGF17 FGF18 FGF2 FGF20 FIBIN FIP1L1 FIRRM FITM1 FJX1 FKBP11 FNDC3B FNIP1 FOXC2 FOXD2 FOXF2 FOXO3 FREM1 FREM3 FRMD4A FRMD4B FRZB FSTL1 FSTL4 FTL FZD10 G0S2 GABARAP GABBR2 GABRA1 GABRB1 GABRG2 GADD45B GADD45G GALNT15 GALNT16 GALNT5 GALNT6 GAMT GAREM1 GAS2 GASK1A GASK1B GCNT1 GCOM1 GDF1 GDF10 GDNF GDPD3 GDPD5 GFI1 GFRA1 GFRA3 GHSR GIPC2 GLOD4 GLRA1 GLT8D2 GLUL GMPPA GNAI1 GNAL GNAO1 GNAT1 GNB2 GNG4 GNL3 GOLT1A GORASP2 GPM6B GPR139 GPR148 GPR150 GPR156 GPR17 GPR176 GPR37L1 GPR39 GPSM3 GPX1 GRAMD1B GREB1L GREM1 GRHL2 GRIA2 GRIK3 GRK3 GRM2 GRM7 GYG1 GYPA GYPE H1-1 H1-3 H2AJ H3C12 H4C13 H4C16 H4C6 HAAO HAND1 HAPLN1 HAPLN3 HAS3 HCN4 HCRTR1 HDAC11 HDDC3 HEMK1 HERPUD1 HES3 HES5 HHIP HID1 HIF3A HIP1R HLCS HLF HMCES HOATZ HOMER3 HORMAD2 HOXA4 HOXA6 HOXC8 HOXD9 HPCA HPDL HPGD HPS1 HPSE2 HR HRK HS1BP3 HS3ST6 HS6ST1 HSD11B2 HSP90AA1 HSPA2 HSPBP1 HTATIP2 HTR2B HTR6 HTRA1 HYAL3 ICOSLG IER3 IFI44 IFI44L IFNGR2 IGF2BP2 IGFBP2 IGFBP3 IGFBP4 IGFBP5 IGFBP7 IGSF10 IKZF4 IL10RA IL12B IL12RB2 IL17RB IL34 IL6 IL7 INPP5F IP6K1 IP6K2 IPMK IQCF2 IRF1 IRF2 IRF6 IRF8 IRS1 IRX6 ISL2 ISM2 ISYNA1 ITGA4 ITGA8 ITPRIPL1 ITPRIPL2 JCAD JDP2 JMJD1C JPH3 KANK1 KANK2 KANK3 KCNA3 KCNAB3 KCNB1 KCNC4 KCND3 KCNH8 KCNJ10 KCNJ11 KCNJ2 KCNJ3 KCNJ4 KCNJ5 KCNJ6 KCNK15 KCNK2 KCNK9 KCNMA1 KCNMB2 KCNQ4 KCP KCTD14 KCTD19 KDELR3 KHDRBS3 KHNYN KIAA0040 KIAA1549 KIF17 KIF1A KIRREL3 KISS1R KIT KLF11 KLF5 KLHL1 KLHL20 KLHL29 KLHL31 KLHL35 KNDC1 KRABD5 KREMEN2 KRT15 KRT222 KRT7 KRT9 KRTAP19-1 KRTAP19-6 KRTAP19-8 KRTAP21-1 KRTAP9-8 KY LAMB1 LAMP5 LAPTM4B LAYN LCN2 LCN8 LDLR LEF1 LENG9 LGI1 LGI3 LHFPL2 LHX6 LHX9 LIMCH1 LIMD2 LIN28A LIN9 LLGL2 LMO2 LMOD1 LMX1A LOC728743 LOX LOXL2 LOXL3 LOXL4 LPAR1 LPCAT2 LPIN3 LRAT LRCH3 LRFN2 LRFN4 LRIG1 LRP1B LRP5 LRP8 LRRC10B LRRC14B LRRC4 LRRC55 LRRC71 LRRC75B LRRC8C LRRFIP1 LRRN2 LRRTM4 LSAMP LSM3 LTBP4 LUZP1 LY6G5C LY6G6F LY6H LYPD1 LYZL6 M1AP MACF1 MADCAM1 MAMSTR MAP1LC3A MAP3K20 MAP4K5 MAP6D1 MAPK12 MAPK8IP1 MAPK8IP2 MATCAP1 MATR3 MC1R MCF2L2 MCM2 MCOLN3 MDGA1 ME3 MEGF11 MEGF8 MEIS3 METTL6 MFAP4 MFNG MFSD2A MGAT4C MICAL2 MIDEAS MIEF1 MIXL1 MKX MLIP MLLT6 MMP15 MMP2 MMP20 MNMIP1 MOB3B MOGAT1 MORF4L1 MPPED1 MRM3 MRO MRPL16 MRPL48 MRPS6 MST1 MST1R MT3 MTARC1 MTSS2 MTUS1 MUC1 MX1 MYB MYCBPAP MYH10 MYORG MYOZ2 MYRIP NAALAD2 NAGS NANOG NAPEPLD NAPRT NAT16 NAV1 NAV3 NBL1 NBN NCAM2 NDRG2 NECAB1 NECTIN1 NECTIN3 NEDD9 NEFH NEFL NELL1 NEUROG2 NFATC2 NFE2 NFKBID NFYB NGLY1 NHSL1 NICN1 NID2 NKAIN3 NKX2-5 NMNAT3 NOTCH1 NOTO NOTUM NPAS3 NPB NPL NPM2 NPPB NPY NR1D1 NR1H3 NR2C2AP NR2F1 NR2F2 NRGN NRIP2 NRIP3 NRSN1 NRXN1 NRXN3 NSD1 NSG1 NTNG1 NTS NUP54 OBSL1 ODC1 OGFRL1 OLFM1 OLFM3 OLFML3 OOEP OPCML OPRM1 ORAI2 OXCT1 OXGR1 OXNAD1 P2RX3 P2RX7 PABPC4L PACC1 PACS2 PAH PALM2AKAP2 PAM PAMR1 PANK4 PANX2 PAPPA PARD3 PCBP4 PCDH12 PCDH20 PCDH8 PCDHA12 PCDHB15 PCK2 PCP4L1 PCSK2 PDCD1 PDE10A PDE4C PDE8B PDGFB PDK1 PDLIM2 PDLIM7 PDZD9 PDZRN3 PDZRN4 PEAK3 PEAR1 PENK PEPD PER2 PEX11G PGAM2 PGAP6 PGLYRP1 PGM3 PHF11 PHGR1 PHLDA1 PHLPP2 PHYKPL PI15 PIAS2 PIK3R4 PIP4P2 PITPNM3 PITX1 PKD1L1 PKD2L1 PKD2L2 PKHD1L1 PLA2G7 PLA2R1 PLAT PLAU PLBD1 PLCB3 PLCD1 PLCH2 PLCL2 PLEKHB1 PLIN2 PLPPR3 PLPPR4 PLPPR5 PMS2 PNMA8A PNMA8B PNPLA4 PODN PODXL POLQ POMGNT2 PON3 POU2AF3 POU2F3 POU3F1 PPARD PPFIA3 PPIF PPM1M PPP1CC PPP1R36 PRDM13 PRDM14 PRDM8 PRELID3A PRKAA2 PRKAR2A PRKCD PRMT8 PROK2 PROKR1 PROM1 PRR15 PRR18 PRSS23 PRSS3 PRSS35 PRSS8 PSAT1 PSG1 PSKH2 PTEN PTER PTGDR PTGES PTGR1 PTGS1 PTH2R PTN PTPN14 PTPN20 PTPN3 PTPN9 PTPRC PTPRN2 PXN PXYLP1 PYGO1 PYY QNG1 QRFPR QTMAN RAB11B RAB11FIP4 RAB27B RAB37 RAB38 RAB3A RAB6B RAET1G RAI1 RALB RALGPS2 RAP1GAP RAPGEFL1 RARG RARRES1 RASA3 RASSF2 RBM20 RBM24 RBM43 RBPMS2 RCC2 RCN1 RCOR2 RELT REM2 REPS1 RERG RETREG1 REV1 RFFL RFTN1 RGS10 RGS16 RGS7BP RGS9 RHBDF2 RHOBTB1 RHOBTB3 RHOF RHOJ RING1 RIOK1 RIPPLY3 RNASE7 RNF135 RNF144A RNF207 RNF208 RNLS ROCK2 RORA RPL15 RPP25 RPP30 RPUSD3 RRAD RRAS2 RRN3 RRS1 RSPH6A RTBDN RTN2 RTN3 RTN4R RUFY4 RUNX1T1 RWDD3 RXRA RXRG S100A2 S100A4 S100A6 S100A9 SACK1B SALL4 SAMD1 SAMD11 SAMD13 SAXO4 SAXO5 SCN3B SCN4B SCRN2 SCUBE1 SCUBE3 SDR16C5 SEC13 SEC16B SEC22C SEC31B SECISBP2L SELENON SEMA3F SEMA5A SEMA5B SEMA7A SERHL2 SERPINB9 SERPINE2 SERPINH1 SETD1A SFRP2 SFRP4 SFTPC SFXN5 SH2D5 SH3BP5 SH3PXD2A SH3TC2 SHB SHISA4 SHISA5 SHMT1 SHROOM3 SIAE SIAH1 SIGLEC6 SIM2 SIPA1 SIRT5 SIX2 SKOR1 SLC11A2 SLC12A3 SLC12A4 SLC12A5 SLC16A10 SLC16A12 SLC16A14 SLC17A6 SLC18A3 SLC1A3 SLC22A13 SLC25A1 SLC25A11 SLC25A2 SLC25A33 SLC25A38 SLC27A3 SLC2A12 SLC35C1 SLC35E1 SLC35G6 SLC35H1 SLC37A2 SLC38A4 SLC44A2 SLC44A3 SLC4A11 SLC5A5 SLC5A7 SLC60A1 SLC6A15 SLC6A2 SLC7A10 SLC7A14 SLC7A5 SLC7A8 SLCO2A1 SLIT3 SLITRK3 SLITRK6 SMAD3 SMAD6 SMARCD2 SMG1 SMIM20 SMIM24 SMOC1 SMOC2 SNAI1 SNAP25 SNRK SNTG1 SNX10 SNX25 SNX7 SOD3 SORBS3 SORCS3 SORD SOSTDC1 SOWAHB SOX13 SOX15 SOX18 SOX9 SP7 SPAG6 SPARC SPATA6L SPATS2 SPIRE2 SPOCK2 SPON1 SPOUT1 SPPL3 SPRY4 SPSB2 SPTBN1 SPTBN4 SPTLC1 SRGAP3 SRSF12 SRXN1 SSTR1 ST13 ST3GAL1 ST6GALNAC2 ST6GALNAC4 ST8SIA2 ST8SIA5 STAT5B STK32C STMN1 STX16 STXBP5 SUCLA2 SULF2 SULT1C4 SULT4A1 SUSD1 SUSD2 SUSD4 SUSD5 SV2B SVIL SYNDIG1 SYNE1 SYT12 SYT2 SYT6 SYTL2 SYTL4 TAC3 TACR1 TAF4 TAFA4 TAGLN TAL1 TAPBP TBC1D1 TBC1D5 TBCD TBR1 TCAP TCERG1L TCF12 TCF7 TCIRG1 TCN2 TDRD10 TDRD12 TDRP TEKT3 TELO2 TENM1 TESC TET2 TEX26 TFPI2 TGFB1I1 TGFB2 TGFBR1 TGFBR2 TGFBR3 TGM2 TGM3 THBS4 THSD1 TIMP2 TJP2 TM4SF18 TM4SF4 TM6SF2 TMEM114 TMEM132C TMEM151B TMEM178A TMEM179 TMEM190 TMEM196 TMEM268 TMEM41A TMEM61 TMEM64 TMEM65 TMEM82 TMEM98 TMOD1 TMTC1 TMUB1 TNFRSF11A TNFRSF11B TNFSF18 TNK1 TNNT1 TPI1 TPPP TPRG1 TRANK1 TRIB2 TRIM16 TRIM29 TRIM36 TRIM61 TRIP10 TRPM1 TSLP TSPAN11 TSPAN14 TSPAN6 TTC9B TTYH2 TUBA8 TUBB2B TVP23A TYRO3 UAP1L1 UBA3 UBASH3B UBQLNL UCN UHRF1 ULK3 UNC13C UPK2 UPP1 UQCC1 USP2 USP28 USP44 USP7 VASN VDR VEGFC VEPH1 VGF VIP VSIG2 VSTM5 VWA3A VWCE WBP1L WDR5B WFDC2 WLS WNK4 WNT16 WNT2B WNT5A WNT9A WNT9B WSB2 WT1 WTIP XPNPEP1 XXYLT1 YBX2 YJEFN3 YPEL1 YWHAQ ZBTB4 ZBTB7A ZDHHC22 ZDHHC8 ZFHX4 ZFP36 ZFP36L1 ZFP69B ZFPM2 ZFTA ZHX1 ZHX2 ZIC1 ZNF100 ZNF106 ZNF154 ZNF177 ZNF212 ZNF232 ZNF273 ZNF304 ZNF385D ZNF418 ZNF43 ZNF441 ZNF483 ZNF500 ZNF557 ZNF576 ZNF577 ZNF620 ZNF69 ZNF696 ZNF710 ZNF714 ZNF761 ZNF763 ZNF814 ZNF853 ZUP1 ZXDC

Column: mmc16.xlsx-PRAD-Var2
Caption: Table S15. DNA methylation changes of mRNA in the high CPI group across TCGA 33 cancer types, related to Figure 5
Genes (515): ACSS3 ADAM32 ADAMTS12 ADHFE1 AFF3 AIRE AK8 AKAP12 AKR1B1 ALOX15 ALOX15B AMT ANK1 ANK2 ANKRD22 ANKRD29 ANKRD53 AOX1 APOBEC1 APOD ARHGDIB ARX ASB12 ASB4 ASIC2 ASIC5 ATP6V1G2 ATP6V1G3 ATXN7L1 AUH AXDND1 B3GALT4 B3GNT6 B3GNT7 B4GALT2 BCAT2 BCL2L2 BCL9L BDKRB1 BMP4 BTG3 BTNL8 C12orf71 C17orf58 C1QTNF1 C1QTNF3 C1orf87 C20orf204 C6orf136 C6orf47 CACNA2D1 CACNG6 CALD1 CAP2 CAPN6 CARD11 CASP8 CAST CBLN4 CBR3 CCDC106 CCDC170 CCKAR CCL23 CCL26 CCRL2 CD160 CD38 CD74 CDCP2 CDH8 CEL CELF3 CEP15 CERK CFP CGB5 CGB7 CHAD CIAO2B CIMIP2A CLBA1 CLCNKB CLDN10 CLDN22 CLDN9 CLIP2 CLTRN CLU CLVS2 COCH COL21A1 COX4I2 CPA1 CPNE2 CPNE4 CPNE9 CPSF4L CRHR2 CRYAB CST7 CTPS1 CTSC CX3CL1 CYP4F22 CYP8B1 DAPL1 DCUN1D1 DEPDC7 DGKA DGKZ DIO2 DLX5 DNAH9 DNMT3L DOCK2 DOK5 DPP10 DPP6 DRICH1 DYNLL2 EFCAB8 EHHADH ELAVL2 ELFN2 ELMO3 ELMOD3 EMP2 EMX2 EN1 ENPP2 ENSA EPB41L3 EPM2A EPOR EVPL EYA4 F2RL2 FADS2 FAM180A FAM194C FAM3B FAM43B FAM53C FAM81A FAP FBN2 FDX2 FER1L5 FERD3L FEZF2 FGD4 FGF10 FGF8 FGFBP1 FIBIN FN3KRP FOXE1 FOXG1 FOXI1 FRMD4A FSHR FXYD1 FXYD2 GABRA4 GABRE GALNT13 GALNT15 GALNTL6 GARIN1B GATA4 GET4 GFAP GJA1 GJB5 GLIPR1 GLRX2 GNAT1 GOLGA6L6 GPER1 GPR15LG GPR50 GPRASP1 GPRASP2 GPRASP3 GPRC5B GPT GREB1 GREM1 GRHL3 GRM7 GYPC H2BC18 H3C12 H3C8 HCLS1 HCN1 HEPHL1 HES3 HEXIM1 HFM1 HLA-DMB HMCES HMHB1 HMSD HNMT HOATZ HOXB8 HOXD3 HPD HSD17B4 HSF4 HSPB9 IFT172 IKBKE IL11RA IL18BP IL36R INHBC INPP5J INSM1 INSYN2B IPO8 IQCN IQSEC1 ITGB2 IZUMO1R JCAD KAT2A KCNA3 KCNG4 KCNH7 KCNIP2 KCNMB3 KCNT2 KCNV1 KCTD14 KDM6B KIF22 KISS1 KLC3 KLHDC8A KLHL21 KLK13 KLK6 KRT14 KRT4 KRT5 KRTAP23-1 LAMA3 LAMTOR2 LCN10 LCN2 LCN6 LDAH LDHD LDLRAD4 LEMD1 LETM1 LIMK2 LMAN1L LMNTD1 LMO4 LMO7 LPAR1 LRRC2 LRRIQ4 LVRN MAGEB4 MAGI2 MAJIN MAP3K20 MAP4K4 MAP9 MAPK4 MAT2B MATN2 MCF2 MCHR2 MDGA2 MISP MLIP MMP14 MMP23B MMRN1 MNDA MOV10 MPPED2 MPST MSTN MTA3 MUC15 MUC7 MYH7B MYL3 MYLK2 MYMK NAV1 NDRG2 NEB NFIX NHLRC4 NID2 NINJ2 NIT2 NKAIN3 NLRC3 NLRX1 NNMT NOM1 NOTCH4 NOTUM NPR2 NRN1L NRXN1 NTF4 NUDT4 OGG1 OLIG3 OR2C3 OR5K3 ORMDL3 OSBPL9 OTP OTUB1 OXGR1 P3H2 PAK3 PARP6 PAX5 PCDH8 PCDHB12 PCDHB13 PCDHB15 PCDHB16 PCDHGA4 PCYT2 PDE4C PDGFD PEX10 PGBDF PHOX2A PI15 PI3 PIEZO2 PIK3C2A PIP4P2 PIWIL1 PKP3 PLA2G2E PLA2G4D PLCB2 PLCH1 PLEKHG5 PLPP3 PLPPR5 PLXNB1 PNMA3 PNMA8B POLR1C POSTN PPFIBP2 PPT2 PRAME PRDM2 PRKCB PTPRN PTPRR QRFP RAB38 RARA RASAL3 RASL10A RCN1 RDH5 REDIC1 RFX4 RGR RGS1 RGS22 RHOT2 RHOU RILP RIN1 RINL RLN1 RNASE7 RNF208 RNF220 RPS6KA1 RRAGA RRAGC RYR2 SAA1 SCAF8 SCARF2 SCOC SCRG1 SELENOP SEMA4A SERPINB13 SERPINB3 SERPINB7 SETMAR SFRP2 SH3BGRL2 SH3BP2 SHBG SHROOM4 SIM1 SIX2 SLC12A5 SLC15A2 SLC18A3 SLC25A20 SLC2A9 SLC39A2 SLC41A3 SLC52A1 SLC5A5 SLC5A7 SLC7A2 SLC9A3 SLCO4C1 SLFN11 SLITRK4 SMAD3 SMARCB1 SMIM8 SNAI3 SNED1 SNX30 SOST SOX1 SOX15 SOX17 SP9 SPATS1 SPHKAP SPINK7 SPMIP5 SPOCK1 SPSB1 SPSB2 SRSF10 SSTR3 ST8SIA3 STMN3 SWI5 SYT8 SYTL2 TACR3 TAGAP TAL1 TAL2 TBC1D10A TBX1 TBX5 TCL1A TDRD1 TECTA TEKTL1 TGM1 TIMP2 TINAGL1 TLX3 TMEM132C TMEM220 TMEM26 TMEM35A TMEM61 TMEM72 TMEM82 TOMM20 TONSL TP53AIP1 TRA2B TRIM15 TRIM29 TRIP6 TRPA1 TRPC6 TSPAN12 TSSK1B TUBGCP4 TUSC3 UBXN6 UNC13D UPK1A UPK3B USH2A UTP14C VAV1 VGLL1 VSTM1 VWC2 WAS WDR64 WDR72 WNT10A ZBTB32 ZBTB42 ZDHHC8 ZFP42 ZIC1 ZIC4 ZIC5 ZNF106 ZNF512B ZNF560 ZNF572 ZNF578 ZNF583 ZNF709 ZNF878

Column: mmc16.xlsx-READ-Var2
Caption: Table S15. DNA methylation changes of mRNA in the high CPI group across TCGA 33 cancer types, related to Figure 5
Genes (736): AADACL3 AANAT ABCC10 ABHD14A ABHD16B ACER2 ACER3 ACSBG1 ACSM6 ACTL7B ACVR2A ADAM19 ADAM8 ADAMTS1 ADAMTSL3 ADGRF5 ADGRG1 ADM5 ADNP ADRA2B ADSS2 AFP AGO1 AGXT2 AIDA AK2 AK8 AKAP10 AKAP14 AKR1B10 AKR1C3 ALG10B ALS2CL AMH ANKRD23 ANKRD33 ANO4 ANTXR1 AOC2 AOX1 AP1G1 AP3M1 API5 APLNR APOC2 APOC3 APOL5 AQP2 AQP6 ARAP2 ARHGAP32 ARHGEF3 ARL5C ARL9 ASAP1 ASB14 ASCL1 ATG5 ATP10B ATP7B ATRN ATXN2 AUH AURKAIP1 B4GALNT1 B4GALT1 BANF2 BATF BCAP31 BCL2L15 BCL3 BCS1L BEND7 BEST1 BET1L BGLAP BHLHE22 BICC1 BTF3L4 BTG2 BTNL3 C10orf67 C1QBP C1QL3 C1orf141 C1orf87 C20orf141 C22orf15 C22orf31 C2orf66 C3orf49 C6orf15 C9orf50 CA5B CACNA2D3 CADM1 CADM2 CALML5 CARD6 CARD9 CASP4 CASP5 CASP9 CBLN1 CCDC106 CCDC14 CCDC152 CCDC17 CCDC175 CCDC24 CCDC30 CCDC71 CCDC85A CCDC86 CCL27 CCNT2 CCR1 CD151 CD3E CD8B CDC42 CDK2 CDSN CEACAM18 CEACAM19 CEACAM8 CEP152 CEP20 CERS6 CFAP144 CFAP299 CFC1B CHAD CHRM5 CHST8 CHST9 CHSY3 CIB1 CLBA1 CLCN2 CLDN15 CLDN19 CLDN25 CLEC16A CLGN CLN5 CMSS1 CMTR1 CNPY1 CNTN2 CNTNAP4 COL5A2 COL6A1 COLGALT2 COPB1 CPAP CPLX2 CPNE4 CPNE6 CPT1B CPXM1 CRB1 CREG2 CRIP3 CRYGD CSF2 CSTPP1 CTBS CTNNA2 CTNNBIP1 CTSF CUBN CXCL5 CXCR1 CYB561 CYP2D7 CYP4A11 CYP4F2 CYP7A1 DBF4 DCAF1 DCPS DDX54 DEFA6 DEFB125 DHRS7 DHX57 DIP2A DIP2C DIPK2B DKK3 DKKL1 DNAAF19 DNAH12 DNAH8 DNAJB14 DNASE1 DOK3 DTD1 DYM DYNC1I1 EBF2 ECE2 ECM1 EFHD1 EFNA3 EIF3B EIF4ENIF1 EIF5AL1 ELOVL5 EML4 EMP3 ENPP3 ENPP7 EPDR1 ERICH6B EXO5 EXOC4 EXOSC6 EZH2 FAM117A FAM149A FAM181B FAM20A FAM3D FAM50B FBLN1 FBP2 FBXL14 FBXL15 FBXL2 FBXL20 FBXO2 FBXO44 FGB FGFBP1 FGFR4 FHDC1 FHOD3 FIBP FLT3LG FN1 FNBP1L FNDC11 FOXO1 FSD1 FUT6 FYB1 FYN GALC GCSAM GDPD4 GFPT2 GGT1 GIGYF1 GINS4 GIP GK2 GLIPR1L1 GMCL2 GOLGA8A GOLT1A GPATCH1 GPD1 GPR156 GPR157 GPR15LG GPR75 GRAMD4 GRK3 GRM2 GRWD1 GSAP GSX1 GZMB H1-0 H2AP HABP2 HAL HEPACAM2 HERC6 HESX1 HEY1 HEYL HFE HHIPL1 HK1 HLA-DOB HLA-DRA HMBS HMHB1 HOXA3 HOXB2 HRH1 HSF5 HTT IFI16 IFT43 IKZF1 IL17C IL17RA ILDR1 INPP1 IQCF6 IRF9 ISOC2 ITGA11 ITGB3 ITPRIP IVD JAK3 JAKMIP2 JMJD4 JPT1 JUND KCNH2 KCNJ15 KCNJ8 KCNN4 KCNT1 KCTD7 KDM5D KHNYN KIAA0753 KIAA2013 KIDINS220 KIF16B KIF25 KIF5C KIT KLF10 KLHL12 KLHL34 KLHL35 KNG1 KNTC1 KPNA6 KRT15 KRT33B KRTAP5-8 KRTAP9-8 KXD1 LARP4B LAT LAX1 LBX1 LCE1D LCLAT1 LCTL LEPROT LHFPL7 LINGO4 LIPE LITAF LMBRD1 LMOD3 LRG1 LRRC46 LRRN4CL LSR LTBP1 LTC4S LYL1 LZTFL1 MACO1 MAFG MAFK MAGEL2 MAL2 MALL MANSC1 MAP3K6 MAPK15 MAT2B MBLAC1 MCF2 MEPE MESP2 MFSD2B MGARP MGMT MIOX MMP1 MMP17 MMP23B MMRN2 MOB1B MPRIP MRO MROH9 MRPL48 MS4A14 MS4A6A MSGN1 MSH4 MSMB MTARC1 MTCL3 MUC17 MUC20 MUC4 MYL3 MYL5 MYRF NAA16 NCAM1 NCKAP1L NDST3 NDUFB10 NEK10 NEU4 NFE2L1 NFYB NIBAN2 NIBAN3 NIPAL4 NKD1 NKX3-2 NKX6-1 NLN NLRP3 NLRX1 NMNAT2 NOL3 NPFFR1 NPHP1 NPHP4 NPHS1 NPHS2 NPTX2 NPVF NRSN1 NSG2 NSRP1 NUCKS1 NUDT12 NUDT22 NXNL2 ODAD1 OLFM1 OR10G4 OR10W1 OR14J1 OR2S2 OR51V1 OR6C65 OR6S1 OR6X1 OR8D1 OR8D4 OVCH2 PACSIN2 PALM3 PAM PARD6G PARP10 PARVB PATL2 PCDH15 PCDH20 PCGF6 PCYT2 PDE6C PECAM1 PER1 PFKM PFN3 PGLYRP3 PHF14 PHOSPHO1 PHYHD1 PI4KA PIAS2 PIAS3 PID1 PIK3C2A PIK3CB PITHD1 PKD2 PKDREJ PLA2G2E PLA2G3 PLAUR PLCB2 PLEKHA6 PLEKHM2 PLEKHM3 PLEKHN1 PLIN4 PLK1 PLPP3 PLXNA1 PNPLA6 PNPLA7 PNPT1 POC5 PODN POGK POLE2 POMC POMT1 PON3 PP2D1 PPCS PPIL2 PPL PPP1R27 PPP2R2B PPP3R1 PRAG1 PRICKLE1 PRKAR1B PRKX PRM1 PRM3 PRR30 PRSS21 PRTG PSAP PSD2 PSD4 PSMD4 PSORS1C1 PSPN PTAFR PTER PTGER3 PTP4A3 PTPRM PXN PYGM QTRT1 R3HDM2 RAB43 RAPGEF1 RARS1 RASGEF1A RASL11A RASL12 RAX RBM14 RBM15B RBM38 RDX RELN REN RENBP RFC5 RGS12 RGS14 RHOBTB2 RHOV RIN1 RIOK1 RIPK1 RMDN2 RNASE10 RNASE7 RNF169 RNF217 RORB RORC RPGRIP1L RPL13 RPL22 RPL24 RPL28 RPS27 RPTOR RRAS2 RRP1B RSBN1L S100A3 SAG SALL4 SAMD13 SAMD7 SAP25 SATB1 SATB2 SCAPER SCD5 SCGB3A1 SCLT1 SCYL2 SDF4 SDHAF3 SELE SELPLG SEMA4G SEMA6B SENP6 SERPINE3 SET SFRP4 SFT2D3 SH2B2 SH3BGRL3 SHLD1 SIAE SIRAL1 SKI SLA2 SLC10A1 SLC10A4 SLC13A3 SLC16A8 SLC19A3 SLC22A7 SLC25A29 SLC25A51 SLC35H1 SLC41A1 SLC46A3 SLC66A3 SLC7A11 SLC9C2 SMARCA4 SMO SNAPC4 SNAPC5 SND1 SON SOSTDC1 SOX10 SP140 SPART SPEG SPIDR SPMIP10 SPO11 SPRY4 SPTBN4 SRRT SRSF5 ST6GALNAC1 STAG3 STARD5 STK32A STX16 SULT1E1 SURF6 SV2B SVIP SVOPL SYNM SZRD1 TACC1 TAFA3 TAS1R1 TBCK TDRD10 TDRD9 TET1 TEX10 TFAP2A TGFBR2 TGFBRAP1 THOC5 TIMD4 TIPE3 TIPRL TLE4 TM4SF5 TMEM114 TMEM126A TMEM132E TMEM179 TMEM182 TMEM222 TMEM240 TMEM33 TMEM88 TMEM89 TMEM8B TMEM95 TMIGD2 TNFRSF10C TNFRSF25 TNFSF15 TNIP3 TRAF3 TRAK2 TRAM1 TRAP1 TRIM13 TRIQK TRMT10A TSBP1 TSC1 TSPAN2 TSPOAP1 TSSK4 TTC21B TTLL7 TYRO3 TYW3 UBXN6 UGT1A5 UGT1A9 UNC93A UQCRHL USO1 USP15 USP48 UTS2R VAMP3 VASN VWA7 VWC2 WBP2NL WDFY2 WDR17 WDR6 WNT3 WNT3A WNT4 XAF1 XPNPEP2 YJU2 ZAP70 ZBTB8B ZCCHC7 ZDHHC24 ZFP28 ZMIZ2 ZNF169 ZNF239 ZNF385A ZNF512 ZNF516 ZNF532 ZNF611 ZNF646 ZNF654 ZNF695

Column: mmc16.xlsx-SARC-Var2
Caption: Table S15. DNA methylation changes of mRNA in the high CPI group across TCGA 33 cancer types, related to Figure 5
Genes (423): ABCB5 ABCC5 ACADS ACAN ADAM18 ADAMTS10 ADCY5 ADGRB2 ADH1B ADORA3 AGO3 ALAD ANTXR2 AP3B2 ARK2C ARPP21 ARSI ARSK ASIC5 ATP5IF1 ATP5PF ATP6V0E2 B3GALNT2 B3GAT2 BANK1 BCAS2 BDP1 BEND5 BFAR BFSP2 BNC2 BTF3L4 BTG2 BTLA C19orf18 C1QTNF3 C4orf51 C5orf34 C6orf47 C9orf153 C9orf72 CA9 CACFD1 CACNA2D3 CADPS CAND2 CAPN2 CAPZA3 CARD6 CASP5 CATSPERB CAVIN3 CBFA2T2 CBS CCDC120 CCDC138 CCDC69 CCDC9B CCL2 CCNJL CD14 CD180 CD37 CD68 CDCA8 CDH23 CDK18 CDK3 CDKN2B CDX1 CDYL2 CEACAM7 CEP192 CEP250 CERT1 CFAP100 CFAP221 CFAP57 CFLAR CHIA CHL1 CIDEA CLDN1 CLEC2B CLGN CLNK CLP1 CMC1 CNBD1 COG5 COL25A1 COL6A6 COQ7 COTL1 CREB3L3 CRHR1 CSNK1A1L CSNK1G2 CTH CTLA4 CTSH CTSV CUL4B CYGB CYLD CYP39A1 CYP4F12 DAB2IP DBNDD1 DDX53 DEPDC1B DLG2 DLGAP1 DNAJC12 DPYSL4 DSEL DSG1 DTNB DUSP15 DYNC2I1 EAF1 EEF1AKMT3 EEF2KMT EFR3A EMCN EML5 EPCIP EPDR1 EPHX1 ERMN ERP27 F10 F8 FA2H FAHD2B FAM110C FAM216B FAT3 FBRS FBXL15 FBXL22 FBXL5 FBXO21 FES FGF7 FGFR2 FHIT FLVCR2 FMO4 FOXJ1 FOXJ3 FOXN4 FOXRED2 FRMD3 FSHR FUCA1 GALNT1 GALNT17 GAMT GK2 GLB1L3 GPR108 GPR137B GPR156 GPSM1 GRM5 GRN H1-8 H4C7 HACD1 HDAC1 HDDC3 HDGFL1 HEPACAM2 HMCES HNRNPK HRCT1 HS3ST5 HSDL1 IFI44 IFT52 IFT74 IGSF9B IPO9 IRAG1 IRX6 ISYNA1 ITGA11 JAK1 JAM3 JTB KALRN KAT2B KCNC1 KCND3 KCNK9 KIFAP3 KLHL9 KRTAP10-11 KRTAP20-4 KRTAP21-1 KRTAP21-3 LCE1E LCE2A LIMD2 LIMS2 LRRIQ3 LRRTM4 LTBR LURAP1L LUZP4 LYLDT1 LYPLAL1 LYSMD2 LYSMD3 LZTS1 MACROD2 MAGEB16 MAP2K7 MAP3K13 MAP3K9 MAPK1 MAPK3 MAPK8IP2 MAPRE1 MBOAT4 MCEMP1 MCUR1 MDM2 MED29 MED31 MEIS2 METAP1 MFAP4 MGAT4A MGP MIB1 MIER3 MLIP MLLT3 MLNR MOGAT1 MROH9 MRPL1 MTAP MYCN MYL10 MYO6 MYOCD MYOZ3 MYSM1 MYT1L NAA35 NADK2 NAV3 NCOA4 NDST1 NELFE NETO2 NFAT5 NFIB NGDN NKD1 NLN NMI NMRK2 NNMT NOMO1 NPAS4 NPTX1 NR2F1 NRBP1 NSUN5 NUP188 NUPR1 NXPH3 OR2A12 OR2F1 ORC1 OTULINL OVCH1 OXSM P2RY10 PAFAH2 PARP16 PAX4 PCDH1 PCSK5 PDSS2 PGR PHLDB2 PICK1 PIGS PKP4 PLA2G12A PLA2G5 PLAA PLCE1 PLEKHG4 PLEKHO1 PODXL2 POGK POMZP3 POU5F1B POU6F2 PPL PPM1E PRDM16 PRELP PREX1 PREX2 PRKG2 PRL PRPF38A PRRC2B PTTG2 RAB11FIP3 RAB5IF RABL2A RAI14 RALGAPA1 RBM12 RBM24 RBP2 REPIN1 RETNLB RGS10 RIGI RIMKLA RIT2 RNF112 RPL27A RPN2 RSPH14 S100A2 SCAMP2 SCRT1 SEL1L2 SEMA6D SETD5 SFPQ SFRP4 SFT2D2 SLC12A7 SLC16A10 SLC22A2 SLC22A5 SLC22A9 SLC24A3 SLC2A4 SLC49A4 SLC5A12 SLC6A14 SLCO1B1 SMARCAD1 SMARCD3 SNX22 SNX32 SPAG4 SPARC SPO11 SPX SRCIN1 SRGN SRSF6 SSTR2 ST6GAL1 ST6GALNAC3 STOX2 SULF1 TECTA TINAG TLR7 TM6SF1 TMCO1 TMCO4 TMEM135 TMEM140 TMEM147 TMEM167A TMEM200C TMEM74 TMEM86B TMTC1 TNFSF11 TNP1 TOMM5 TOR1AIP2 TRADD TRAPPC13 TRIM38 TRPM3 TSGA13 TSPAN15 TSPAN19 TSPAN8 TTBK2 TTC36 TTLL7 TUBGCP4 TXNDC12 VAMP3 VENTX VIPR2 VPS33B VSTM1 VTI1B WBP1 WDR3 WNK2 XPR1 ZC3H12B ZNF25 ZNF37A ZNF462 ZNF471 ZNF512B ZNF688 ZNF713 ZNF772 ZRSR2 ZSCAN20 ZZZ3

Column: mmc16.xlsx-SKCM-Var2
Caption: Table S15. DNA methylation changes of mRNA in the high CPI group across TCGA 33 cancer types, related to Figure 5
Genes (421): A2M A4GALT ABCA6 ABCB5 ABCG2 ACOT11 ACSL6 ACSS1 ADA2 ADAM19 ADAM29 ADAMTS1 ADAMTSL1 ADGRG6 ADGRV1 ADH4 AGBL4 AGK AGTR1 AK5 AKAP5 AKAP7 AKIP1 AKR7A3 ALDH1A1 ALG9 ANKRD45 ANPEP AOX1 AP3B1 AQP4 ARFGAP3 ARHGAP20 ARHGAP24 ARHGAP29 ARPC1B ATL1 ATP12A B3GNT7 BAMBI BATF3 BICC1 BOLL BRD4 BSPRY BTG4 C12orf42 C17orf75 C1QTNF1 C1QTNF2 CA10 CA12 CA13 CA5A CABYR CACNA1E CALCR CALHM2 CAMK1 CASP10 CASP12 CASP8 CBLN2 CCDC181 CD302 CDKN2B CELF3 CEP78 CERKL CFAP144 CFAP91 CGAS CHCHD10 CHI3L1 CHID1 CHL1 CHMP4C CHODL CHRDL1 CHRNA3 CHRNB2 CLDN1 CLEC2B CLEC3B CLIC2 CLIP2 CLIP4 CNTN1 COG2 COL4A5 COL7A1 COL9A3 COLEC10 COMMD4 CPM CPVL CR2 CREB5 CRIM1 CRLF3 CTNNA2 CTXN2 CUL7 DAPL1 DDAH1 DDO DIS3L DLG1 DMD DNAH12 DNAJC6 DOCK5 DOK7 DRC1 EGF ELAVL4 EMILIN1 ENPP5 ENTPD1 EPHA3 EPSTI1 ESR1 ESR2 ESRP1 EXPH5 EYA1 F5 FANCI FAP FAS FBLN5 FBN1 FGF10 FGF2 FKBP5 FLRT2 FRAS1 FRK FRMD4B FRY GABRA1 GABRA4 GABRB2 GABRR1 GADL1 GALM GALNT12 GALNT5 GAMT GAS2 GCNT1 GFRA1 GFRA3 GHSR GJA3 GJB6 GLIPR1 GLIPR1L1 GLS2 GLT8D2 GNG11 GNMT GORASP2 GPM6A GPR85 GRAMD1A GRHL3 GRID2 GRM1 GRM5 GSTM2 H1-3 H2AC4 H2BC3 H3C12 H3C3 H4C11 H4C12 H4C4 HAPLN1 HAS3 HEPACAM2 HERC6 HFM1 HGF HMGA2 HMGCLL1 HOPX HOXD10 HRH2 HTATIP2 ID4 IFNLR1 IFT22 IKZF3 IL12B IL15 IL6 INSYN2A IRF6 ISL2 ITPR2 JAM2 KCNC2 KCNE4 KCNK15 KCNMB3 KCNT2 KHDRBS3 KIAA1614 KIAA1755 KIF7 KITLG KLHL31 LACTB LAMP3 LDLR LGALS8 LGR5 LHX9 LMBRD1 LMNTD1 LOXL4 LRCH2 LRP1B LRP2 LRRC17 LRRC36 MAJIN MAL2 MAMSTR MAOB MAP1B MAP3K13 MAP3K20 MC4R MCF2L MCUB MEOX2 METAP1D MGP MOGAT1 MRGPRF MRPL48 MRPS25 MS4A8 MT1G MTCL3 MTMR2 MTMR7 MTUS2 MYO5C MYORG NAAA NAALAD2 NBL1 NDP NDST4 NEUROD1 NFE2 NHLRC1 NID1 NID2 NIPAL4 NIPSNAP3B NKAIN3 NR0B1 NRG4 NRP2 NT5C1A NXPH2 NYAP2 OLFM3 OPRM1 OR10Q1 OXGR1 PACSIN1 PANX2 PAPPA PARD3 PCDH15 PCSK2 PCYT1B PDE4B PDGFD PDGFRB PDK4 PF4 PFKFB3 PGAP6 PHLDB1 PIK3CD PIP5K1B PITX2 PKHD1L1 PKP1 PLA2G7 PLAAT3 PLAU PLEKHA7 PLEKHG7 PLPPR4 PPFIA2 PPP1R9A PRDM1 PRICKLE1 PROCR PRRX1 PRSS23 PSAT1 PSMB2 PTCHD4 PTEN PTGER2 PTGFR PTH2R PTPN3 PTPRO PTPRR QRFPR RAMP3 RANBP3L RARB RASL12 RERG RHBDL2 RHOBTB1 RNASE1 RNF213 RNF222 ROBO1 RUBCNL RXRG S1PR1 SATB1 SCARA5 SCIN SCN9A SECISBP2L SEMA3A SEMA3E SH3BP2 SLC12A8 SLC22A3 SLC24A2 SLC25A38 SLC26A5 SLC2A1 SLC35G2 SLC38A11 SLC38A4 SLC38A7 SLC40A1 SLC52A1 SLC5A8 SLC7A2 SLC9B2 SLC9C2 SLCO4C1 SLITRK3 SMPDL3B SNX22 SNX7 SOX9 SPAG6 SPATA6L SPINK2 SQOR ST8SIA4 STARD8 STAU2 STK33 STK38L SULT1E1 SVEP1 SYNPO2 SYNPR TACR3 TEKT3 TEX55 TGFB2 TGM2 THSD7A TLR2 TM4SF19 TMEM145 TMEM154 TMEM196 TMEM215 TMEM255A TMEM26 TMOD1 TNFRSF10B TNFRSF11B TPM4 TPMT TRIM36 TRIM9 TRIOBP TRPA1 TRPC4 TRPM3 TRPV4 TSPAN19 UBTF UCP1 ULBP1 VDR VEGFC VPS37B VSTM5 WIF1 WIPF1 WSB2 ZNF296 ZNF445 ZNF782 ZNF804A ZNF804B ZP3 ZSWIM2
